Paper: PMC7782714
Source: Rummagene, which extracts columns of genes from supplementary tables. Genes are given as human symbols even where the study used another organism, and not in the table's order.

Column: 41523_2020_Article_208.nxml--Gene_symbol
Caption: In the overall population, 3**4**  Top 20 differentially expressed genes between HER2-low and HER2 0 diseaseScore(d) (strength of relationship)ESR1FOXA1NAT1SLC39A6PGRARERBB2MAPTMLPHBCL2CENPFEXO1ANLNORC6LKNTC2CEP55PHGDHFOXC1MKI67CCNE1
Genes (20): ANLN, AR, BCL2, CCNE1, CENPF, CEP55, ERBB2, ESR1, EXO1, FOXA1, FOXC1, MAPT, MKI67, MLPH, NAT1, NDC80, ORC6, PGR, PHGDH, SLC39A6
